Source: Rummagene, which extracts columns of genes from supplementary tables. Genes are given as human symbols even where the study used another organism, and not in the table's order.

Genes (11): CD4, IL10, CCR7, EOMES, CD8A, IL2, TIGIT, ITGAE, ENTPD1, PTPRC, IL4
Column: ccr-23-0258_supplementary_table_s2_suppts2.docx-0-Marker
Caption: Antibodies used for flow cytometry  Click here for additional data file

Paper: PMC10345964
